Source: Rummagene, which extracts columns of genes from supplementary tables. Genes are given as human symbols even where the study used another organism, and not in the table's order.

Genes (6): PPARD PPP3CC PRKAG2 PRKAB2 PPP3R1 PPP3CA
Column: metabolites-10-00059.nxml--Energy_Metabolism
Caption: differentially expressed genes in both pathways is depicted in Figure 6 and listed in **Table 2**  Energy metabolism and amino acid metabolism with the significantly differentially expressed genesDownregulatedADH1CALDH1A1ALDH7A1AUHFAHGLULHIBADHMCCC1PDK4PPM1L

Genes (6): PPARG NRF1 TFAM MEF2C PPARGC1A SIRT3
Column: metabolites-10-00059.nxml--Amino_Acid_Metabolism

Genes (20): GOT1 CBS CTH EPRS1 WARS1 BCAT1 IARS1 ARG2 AOC3 GSR ALDH18A1 GCLM GPT2 P4HA2 ODC1 GLS ASNS SRM ACLY PYCR1
Column: metabolites-10-00059.nxml--Unnamed_2

Genes (10): HIBADH GLUL PPM1L FAH ADH1C ALDH7A1 AUH MCCC1 ALDH1A1 PDK4
Column: metabolites-10-00059.nxml--Unnamed_3

Paper: PMC7074410
